Source: Rummagene, which extracts columns of genes from supplementary tables. Genes are given as human symbols even where the study used another organism, and not in the table's order.

Genes (26): ABCA4, ADGRA3, AIPL1, ARL2BP, BEST1, CA4, CABP4, CEP290, CERKL, CFAP418, CLRN1, CNGA1, CNGB1, CRB1, CRX, DHDDS, DTHD1, EMC1, EYS, FAM161A, FSCN2, GUCA1B, GUCY2D, IDH3B, IMPDH1, PCARE
Column: 41598_2018_26524_MOESM1_ESM.docx-0-Gene
Caption: 4 nonsense, 9 frameshift11, 3 splice site10,11 and 14 missense variants10 (Tables 1 and **2**)  Supplementary information

Genes (26): IMPG2, IQCB1, KCNJ13, KIAA1549, KLHL7, LCA5, LRAT, MAK, MERTK, MVK, NEK2, NMNAT1, NR2E3, NRL, OFD1, OTX2, PDE6A, PDE6B, PDE6G, PRCD, PROM1, PRPF3, PRPF31, PRPF6, PRPF8, PRPH2
Column: 41598_2018_26524_MOESM1_ESM.docx-0-Gene_1
Caption: 4 nonsense, 9 frameshift11, 3 splice site10,11 and 14 missense variants10 (Tables 1 and **2**)  Supplementary information

Genes (22): RBP3, RD3, RDH12, RGR, RHO, RLBP1, ROM1, RP1, RP2, RP9, RPE65, RPGR, RPGRIP1, SAG, SEMA4A, SNRNP200, SPATA7, TOPORS, TTC8, TULP1, USH2A, ZNF513
Column: 41598_2018_26524_MOESM1_ESM.docx-0-Gene_2
Caption: 4 nonsense, 9 frameshift11, 3 splice site10,11 and 14 missense variants10 (Tables 1 and **2**)  Supplementary information

Genes (6): BEST1, CRB1, GUCY2D, IMPDH1, PRPH2, RPGR
Column: 41598_2018_26524_MOESM1_ESM.docx-1-Unnamed_1
Caption: 4 nonsense, 9 frameshift11, 3 splice site10,11 and 14 missense variants10 (Tables 1 and **2**)  Supplementary information

Genes (16): AIPL1, BEST1, CEP290, CRB1, CRX, GUCY2D, IMPDH1, LRAT, NMNAT1, PRPH2, RD3, RP2, RPGR, RPGRIP1, SPATA7, TULP1
Column: 41598_2018_26524_MOESM1_ESM.docx-2-Unnamed_4
Caption: 4 nonsense, 9 frameshift11, 3 splice site10,11 and 14 missense variants10 (Tables 1 and **2**)  Supplementary information

Paper: PMC5974356
